Paper: PMC7670567
Gene lists read by software from the paper's tables and supplementary files (Rummagene). Names were converted to human gene symbols, whatever the organism studied; row order is not kept.

Column: bsr-40-bsr20203094.nxml--Protein_symbol
Caption: to the number and variability of repeats and biological significance. Eight proteins, described in **Table 1**  Y2H results obtained in two or more repeatsCRYABPDGFBCLPBCLOCKTRIM25TRIP10HRASEPB41L3DDX3XBIRC3SETSTAM2ANP32B
Genes (13): ANP32B, BIRC3, CLOCK, CLPB, CRYAB, DDX3X, EPB41L3, HRAS, PDGFB, SET, STAM2, TRIM25, TRIP10
